Gene lists read by software from the paper's tables and supplementary files (Rummagene). Names were converted to human gene symbols, whatever the organism studied; row order is not kept.

Genes (12): PDK1, BCL3, PGK1, CA9, P4HA2, ANGPTL4, CCND1, SLC2A1, P4HA1, BNIP3, PLOD1, LOXL2
Column: jcav12p5320.nxml--Gene
Caption: the downstream target of miR-627-5p in HCC, and miR-627-5p suppresses HCC progression by targeting BCL3/CCND**1**  Part of the hypoxia-induced genes in Hep3B cellsBNIP3GLUT1CA9PDK1LOXL2ANGPTL4PGK1PLOD1P4HA1P4HA2BCL3CCND1

Paper: PMC8317525
